Source: Rummagene, which extracts columns of genes from supplementary tables. Genes are given as human symbols even where the study used another organism, and not in the table's order.

Genes (8): ATP6V0E2, C9orf72, DRAM1, GBA1, GNAI3, LRRK2, SH3GLB1, WDFY3
Column: 41065_2023_278_MOESM5_ESM.docx-0-node1
Caption: protein interactions. The protein interactions among ARGs in KD are shown in Supplementary Table **5**  Additional file 5: Supplementary Table 5. Protein–protein interaction network

Genes (5): ATP6V1C1, LRRK2, PIK3CB, RALB, WIPI1
Column: 41065_2023_278_MOESM5_ESM.docx-0-node2
Caption: protein interactions. The protein interactions among ARGs in KD are shown in Supplementary Table **5**  Additional file 5: Supplementary Table 5. Protein–protein interaction network

Genes (11): ATP6V0E2, C9orf72, GAPDH, GBA1, GNAI3, KLHL3, LRRK2, PIK3CB, RALB, WDFY3, WIPI1
Column: 41065_2023_278_MOESM1_ESM.docx-0-Gene_Names
Caption: From March 2022 to September 2022, we collected **1**  Additional file 1: Supplementary Table 1. Primer sequences for quantitative real-time PCR

Genes (12): ATP6V0E2, ATP6V1C1, C9orf72, CAMKK2, DEPP1, DRAM1, EPAS1, FBXL2, GBA1, GNAI3, LRRK2, WIPI1
Column: 41065_2023_278_MOESM7_ESM.docx-0-node
Caption: From the mRNA–miRNA network, a total of **7**  Additional file 7: Supplementary Table 7. mRNA–TF interaction network

Genes (40): ARNT, BRD4, CREB1, E2F4, ELK1, ELK3, ERG, ESR1, FLI1, FOXA1, FOXM1, FOXP1, GABPA, GATA1, GATA2, GATA3, GRHL2, HSF1, JUN, KLF4, KLF9, MITF, MYB, MYC, NRF1, RAD21, RELA, REST, RNF2, RUNX1, SNAI2, SP1, SP2, STAT1, TAL1, TEAD4, TFAP2C, TFAP4, TP53, XBP1
Column: 41065_2023_278_MOESM7_ESM.docx-0-node2
Caption: From the mRNA–miRNA network, a total of **7**  Additional file 7: Supplementary Table 7. mRNA–TF interaction network

Genes (9): GNAI3, PIK3CB, PLEKHF1, QSOX1, RALB, SH3GLB1, TSPO, WDFY3, WIPI1
Column: 41065_2023_278_MOESM7_ESM.docx-0-node_1
Caption: From the mRNA–miRNA network, a total of **7**  Additional file 7: Supplementary Table 7. mRNA–TF interaction network

Genes (34): AR, ARNT, ATF2, CDX2, ELK1, ERG, FLI1, FOXA1, FOXM1, FOXP1, GABPA, GATA1, GATA2, GATA3, GATA6, IKZF1, JUN, KLF9, MITF, MYB, MYC, NFYA, NR2F2, RUNX1, SOX2, SRF, STAT1, STAT3, STAT5A, TAL1, TFAP2C, TFAP4, TP53, UBTF
Column: 41065_2023_278_MOESM7_ESM.docx-0-node2_1
Caption: From the mRNA–miRNA network, a total of **7**  Additional file 7: Supplementary Table 7. mRNA–TF interaction network

Genes (12): ATP6V1C1, C9orf72, CAMKK2, DRAM1, EPAS1, GNAI3, KLHL3, PLEKHF1, QSOX1, RALB, SH3GLB1, WDFY3
Column: 41065_2023_278_MOESM6_ESM.docx-0-node1
Caption: to be targeted by 12 ARGs in KD, and eight genes (GBA, TSPO, WIPI1, ATP**6**)  Additional file 6: Supplementary Table 6. mRNA–miRNA interaction network

Genes (116): ADRA1A, ADRB2, AKT1, ATG5, ATG7, ATP13A2, AUP1, BAG3, BCL2, BCL2L11, BECN1, BMF, CALCOCO2, CAMKK2, CERS1, CHMP4A, CHMP4B, CLEC16A, CLU, CPTP, CTSA, DAP, DAPL1, EEF1A1, EEF1A2, EHMT2, EIF4E, EIF4G1, EIF4G2, EIF4G3, FEZ1, FEZ2, FOXK1, FOXK2, GATA4, GFAP, GOLGA2, HERC1, HGF, HMOX1, HSP90AA1, HSPA8, HTR2B, HTT, IL10, IL10RA, KAT5, KDM4A, KIF25, KLHL22, LAMP2, LEP, LEPR, LRRK2, MAGEA3, MAGEA6, MCL1, MET, MT3, MTM1, MTMR8, MTMR9, MTOR, NOD1, NPC1, NPRL2, NRBP2, NUPR1, OPTN, PHF23, PIK3CA, PIM2, PINK1, PLK2, PLK3, POLDIP2, PTPN22, QSOX1, RAB7A, RASIP1, RNF41, RNF5, RRAGA, RUBCN, SCFD1, SEC22B, SESN2, SIRT2, SMCR8, SMG1, SNCA, SNRNP70, SPTLC1, SPTLC2, STAT3, SYNPO2, TAB2, TAB3, TBC1D14, TIGAR, TLK2, TMEM39A, TP53, TREM2, TRIM13, TRIM22, TRIM38, TSC1, TSC2, TSPO, UBQLN4, USP30, USP36, WASHC1, WDR6, ZKSCAN3
Column: 41065_2023_278_MOESM2_ESM.docx-0-STUB1
Caption: intersected ARGs obtained from the GeneCards and MSigDB databases and obtained 473 ARGs (Fig. **2**)  Additional file 2: Supplementary Table 2. Autophagy-related genes

Genes (117): ABL1, ABL2, ACER2, AMBRA1, ATG14, ATG16L1, ATM, ATP6V0A2, ATP6V0B, ATP6V0D2, ATP6V0E2, ATP6V1C2, BAD, BNIP3, BNIP3L, CDK5, CLN3, CRYBA1, CSNK2A2, CTTN, DAPK2, DAPK3, DCAF12, DDIT3, DEPDC5, DEPP1, DNM1L, DRAM2, ELAPOR1, EP300, EPM2A, ERCC4, ERN1, EXOC7, EXOC8, FBXL2, FYCO1, GAPDH, GBA1, HAX1, HDAC6, HSPB1, HTRA2, IFI16, IKBKG, ITPR1, LACRT, LAMP3, LRSAM1, MAP3K7, MAPK15, MAPK3, MAPT, MFSD8, MID2, MOAP1, MTCL1, MTCL2, MTCL3, MTDH, NLRP6, NOD2, NPRL3, ORMDL3, OSBPL7, PIK3C2A, PIK3CB, PIK3R4, PIP4K2A, PIP4K2B, PIP4K2C, PLEKHF1, PRKAA1, PRKAA2, PRKD1, PYCARD, RAB39B, RAB8A, RALB, RIPK2, RMC1, RNF31, ROCK1, RRAGB, SCOC, SNX32, SNX4, SNX5, SNX7, STK11, SUPT5H, TECPR1, TFEB, TMEM59, TP53INP1, TP53INP2, TPCN1, TPCN2, TRIM14, TRIM21, TRIM27, TRIM34, TRIM5, TRIM68, TRIM8, UBQLN1, UBQLN2, ULK1, ULK2, USP33, UVRAG, VDAC1, VPS13D, VPS26B, WIPI1, ZC3H12A, ZMPSTE24
Column: 41065_2023_278_MOESM2_ESM.docx-0-WAC
Caption: intersected ARGs obtained from the GeneCards and MSigDB databases and obtained 473 ARGs (Fig. **2**)  Additional file 2: Supplementary Table 2. Autophagy-related genes

Genes (117): ACBD5, ARFIP2, ATG10, ATG101, ATG13, ATG2B, ATG3, ATG4A, ATG4B, ATG4C, ATG4D, ATP5IF1, ATP6V0C, ATP6V1A, ATP6V1B1, ATP6V1B2, ATP6V1C1, ATP6V1D, ATP6V1E1, ATP6V1G1, ATP6V1H, BECN2, CDC37, CFTR, CHMP2A, CHMP2B, CHMP3, CHMP4C, CHMP7, CISD2, CSNK2A1, DCTN1, DDRGK1, DYNC1I1, DYNC1I2, DYNC1LI1, DYNC1LI2, DYNLL1, EPAS1, FUNDC1, GABARAP, GABARAPL1, GABARAPL2, HK2, HSP90AB1, HUWE1, IFNA1, IFT88, INS, KEAP1, KLHL3, LAMTOR1, LAMTOR3, LAMTOR5, LGALS8, LRBA, MAP1LC3A, MAP1LC3B, MAP1LC3C, MFN1, MFN2, MLST8, MTMR14, MUL1, MVB12A, NEDD4, PCNT, PEX5, PHB2, PIK3C3, PJVK, PLIN2, PLIN3, PRKAB1, PRKAB2, PRKAG2, PRKAG3, RB1CC1, RETREG1, RETREG3, RNF213, RPS27A, SQSTM1, STBD1, TAFAZZIN, TBC1D25, TEX264, TOMM20, TOMM22, TOMM40, TOMM70, TSG101, TUBA1A, TUBA1B, TUBA1C, TUBA4A, TUBB2A, TUBB4A, UBA5, UBAP1, UBB, UBC, UFC1, UFM1, ULK3, VCP, VIM, VPS26A, VPS28, VPS29, VPS37A, VPS37B, VPS37C, WDFY3, WDR45B, WDR81, WIPI2
Column: 41065_2023_278_MOESM2_ESM.docx-0-ATG12
Caption: intersected ARGs obtained from the GeneCards and MSigDB databases and obtained 473 ARGs (Fig. **2**)  Additional file 2: Supplementary Table 2. Autophagy-related genes

Genes (117): AKT1S1, ATF6, ATG16L2, ATG2A, ATG9A, ATG9B, ATP6V0A1, ATP6V0D1, ATP6V0E1, ATP6V1E2, ATP6V1G2, BOK, CAPN1, CAPNS1, CASP3, CDK5R1, CHMP6, CISD1, CSNK2B, DAPK1, DCN, DEPTOR, DHRSX, DRAM1, DYNC1H1, DYNLL2, ENDOG, EXOC1, EXOC4, FBXO7, FBXW7, FLCN, FOXO1, FOXO3, FZD5, GNAI3, GPR137, GPR137B, GPSM1, GSK3A, GSK3B, HBB, HIF1A, HMGB1, HSF1, HSPB8, IFNG, IL4, IRGM, KAT8, KDR, LARP1, MAPK8, MEFV, MTMR3, MTMR4, NBR1, PAFAH1B2, PARK7, PARL, PGAM5, PIK3R2, PRKACA, PRKAG1, PRKN, PSAP, RAB3GAP1, RAB3GAP2, RHEB, RNF152, RPTOR, RRAGC, RRAGD, RUFY4, SESN1, SESN3, SH3BP4, SH3GLB1, SIRT1, SLC25A4, SLC25A5, SNX18, SNX30, SNX6, SRC, SREBF1, SREBF2, STING1, SVIP, TBK1, TICAM1, TOMM5, TRIB3, TRIM32, TRIM6, TRIM65, TRIML1, TRIML2, TUBA8, TUBB3, TUBB4B, TUBB6, TUBB8, UBA52, UBE2N, UBE2V1, UCHL1, UFL1, USP10, USP13, VPS13C, VPS35, VPS37D, WDR24, WDR41, WDR45, ZFYVE1
Column: 41065_2023_278_MOESM2_ESM.docx-0-C9orf72
Caption: intersected ARGs obtained from the GeneCards and MSigDB databases and obtained 473 ARGs (Fig. **2**)  Additional file 2: Supplementary Table 2. Autophagy-related genes

Paper: PMC10120123
